Gene lists read by software from the paper's tables and supplementary files (Rummagene). Names were converted to human gene symbols, whatever the organism studied; row order is not kept.

Genes (9): JUN PTGS2 HIF1A AKT1 TP53 IL6 TNF CASP3 MMP9
Column: main.nxml-Table_2-Target; main.nxml-Table_3-Name

Genes (1166): TLR1 AGTR1 H2AC18 CD3D PLEK FNDC5 GAD2 SRP19 CDH13 ADPRH GATA3 C1R SETMAR TANK BCL2A1 MTHFS CTC1 CST3 ATG9B CCL21 SOD2 IL37 GNLY PIMREG FTH1 SFTPD ITGA5 HDAC9 TRPS1 FLII GFAP CD4 PTGES MBL2 NHP2 VTN HYCC1 IL5 KIAA1328 AIM2 SSTR2 ELAVL1 KRT16 IGSF3 IGL FAM47A ATF4 IL6 TTF2 BRAF PARP1 CD79A TMSB4X EGF FCGR3B FERMT3 NTF4 SP1 SLITRK5 PTGER3 FCGR2A RYR3 PECAM1 CTSH TGFBR1 ACP5 EVX2 TPD52L3 SERPINH1 HLA-B SRP54 FGFR1 MCAM MPO PARN KLF6 HMGB1 WNT3A PLXNC1 IL11 CD36 SP6 FGF5 VIP HEY1 NLGN4Y PROS1 DSC2 SEMA6B SPP1 CHI3L1 CBLN1 CSF1R CHRNB4 APOE RETN RSPO2 ALB CDKN1A NOTUM CCL11 SOX4 LPL SERPINI1 TMEM119 EDIL3 CXCL8 CCN3 DGKG CEMP1 CAMTA1 CTSG NOS2 ELK1 SLURP1 CTRL HACD1 CAV1 LEPR GC CXCR5 CCND2 THBS1 LDHA PDGFA KDM4B NELL1 RBFOX1 IL17RA FAM180A MMP7 IKBKG IL17C MMP8 PTGER2 IER3 GPD1L CXCR1 GPR68 PTK2B MAPK10 TUG1 VWF PF4 CCR1 BDNF GJB1 KRT19 TWIST1 CTSB GLB1L3 TAGLN ITGA3 ZNF524 NTN1 BMAL1 MB TENM2 CD86 GDF5 TIMP4 HGF TRPV2 GHSR RIT2 KCNK2 GAA CST7 ILK E2F5 ERC2 ASIC3 RSPO1 XIAP IL34 PTH PELP1 MSX2 CD63 ITGA1 AR MANF KCNJ16 G6PC3 CASP5 LRP5 CD1C SOS2 GHRL CD44 BCORL1 MS4A2 DDX43 USP2 PARP15 GDF2 ST3GAL4 SOCS6 CXCL16 RASGRP2 DMP1 AMTN PLAU MAGEL2 NOTCH2 FZD8 F3 HP TCIRG1 PTPN22 IVL ROBO2 PLAT OR2W3 PRKCA GJA1 EFEMP2 SELE FBN1 PRDM1 CHRNA5 TTLL11 WRAP53 STAT1 MICA NAT2 NLRC5 DPP7 PDLIM7 IL6ST NGFR CST6 VEZF1 BMP4 CCDC13 TLR9 SERPINA3 H3C14 BICD1 EIF2S1 HRH1 CASP9 INPP5D LAMP1 VAMP3 EIF2AK3 LYZ YAP1 UHRF2 BMP2 SPRY2 ADAM28 ID1 WWC1 PAX8 REXO1 CTSS CXCL6 MYOM2 MESP2 HMOX1 NFKB1 CSF3 DDX3Y AKR1B1 HSP90AA1 GABBR1 EBI3 DGKB CCL2 NRP1 ANTXR2 CCL18 C5AR1 PTEN TLR4 PKN2 LAMA2 KAT6B COL14A1 NIN RCAN1 CDH5 SAV1 GZMB CFHR1 ADGRG6 FGR PGPEP1 RASGRP1 METTL25B MMP28 GSK3B SPRR3 CSTA ABCA1 GOT1 INPP5A ADM CMTM8 IL18 MSTN PRRX2 TFRC CRP CNR1 TRPA1 A2M PGLYRP1 CXCL10 OSBPL10 CIB4 SMC3 HAS3 FBXO5 MMP20 LACTB WDR72 MMP19 NTRK2 OTOF GPT PTK2 FGL2 CSF3R NTNG1 YY1AP1 ACTN2 RPS27 RUNX2 HLA-DRB3 ITGAM COG2 PAX5 FCAR COL3A1 CYLD AGT ITGAD NLGN1 IFNGR2 PDCD6IP FBLN5 ANGPT2 ALPP CASP3 CAMK4 CXCR6 SOX9 CCN2 IL22 EMILIN1 DNM1L ANGPTL4 PLAUR RARRES2 SMAD3 SEMA3A PFAS HES7 AEBP1 SPON1 CXCL1 NOD2 C1orf87 IRF4 S100A8 SLC52A2 S100A9 ADORA3 IFIH1 PTGER1 LGALS3 CDKL1 ITGB1 NLRP3 AQP3 SLPI SRC KLF10 ITGA9 TLR5 AP3B1 ARHGAP18 MAPK8 JAG2 KPNA4 ADCY1 EGR1 GPR141 ETNK2 KRT2 IFNL3 CX3CR1 NCOA4 BEGAIN METTL3 AGER KRT18 JAGN1 FAS IL13 TGFBI IL6R CCR5 SPARC ETS2 MME TUFT1 HTN1 SDC2 ENO2 CYP24A1 CCL25 JDP2 AZU1 SMAD6 MBD2 FGF7 HS6ST2 RAB6C ICOS CTSD VEGFA LRRC15 CST4 ACTA2 PELI1 MAPK3 C4A SNAI2 WWTR1 NOS3 IFI16 KLK11 IGFBP6 CP EPO IGFBP1 TNFRSF10D AKT1 SRPRA RTEL1 DEFB1 GLT6D1 SCN2A RIPK2 ZYX CYCS FN1 HAX1 FGFR2 TICAM2 NCF4 IL4 MMP9 HDAC3 HTR4 TP53 GAP43 MAP2K2 C3 PTGER4 ARHGAP6 SOCS3 ITGB3 WAS JUN SOS1 TMEM258 CDC25C ATL1 CXCL5 C1D CXCR2 WNT5A BMP1 UBE3D PTTG2 RBPJ DGKA FFAR1 IL7 FCHO1 MKRN3 CYP1A1 IRF7 CALCOCO2 CXCL12 TLR7 BMPR2 CST1 TH SIRT1 STT3B TAC1 IGF1 MEPE DMAC2L SQSTM1 SCRG1 NFE2L2 KCNJ9 MUC7 IL25 AQP5 CCR6 PTGDS NGF FASLG NPAP1 S100A7 COL4A1 NPM1 HYAL2 PIK3CG OCA2 ADIPOR1 RACK1 ACTB DIAPH1 CKAP2L CCL3 SMPD3 COL1A1 MAP1A SEMA3B COL17A1 SFRP1 LEP XK SOX2 SELP GCG FAM135B CCNE2 EPHA3 IL1A MPP2 KCNK1 GSTM1 FAM20A ADRB1 MSN CASP8 LRG1 CUL3 HES1 SERPINB2 BPI L2HGDH CD200 KRT5 ALDH2 CSMD1 ESR1 PRKCD INS GORAB IL23A MAPK14 EFNB2 TG IFNL1 NR1H2 GPX3 TNN P2RY1 PYCARD DUSP2 MMP25 CASP7 LRP1B S100A4 CLIC5 CDH3 DPP4 POU5F1 CD80 ERGIC1 LPAR1 TREM2 WDR73 KEAP1 MAP1LC3B NOTCH1 TNFRSF11A TERT IL2 DLL3 IL1RN HLA-DQA1 SNTB1 CAMP MEFV TNFAIP3 TRAF6 IL10 TGM1 ADAM17 HTT FTL CREB1 IBSP CD28 PCSK9 CX3CL1 MIF SERPINA1 IGF2R SNURF RGMA NPY POSTN ITGA8 IL1R2 DKK1 RXRA AMELX PTX3 MTHFR CDH2 CALCA ACE GRIK1 MAP3K21 TIMP3 CXCR4 CRHBP FCGR3A IL4R WDR36 BMP7 FGFR4 MIA3 CD19 CSF1 LRP12 KCNQ1 NKX3-2 TNF GPNMB CCR4 C4B BHLHE41 IGFBP3 IDO1 PSMA8 KRT1 CACNA1A MMP14 GSDMD CYP2D6 CHD1 IRF5 CTNNB1 LGALS3BP ITGAV P2RX7 GREM1 FADD LGALS1 NMUR2 MYD88 PLEKHG7 MAPK1 DLX3 NBR1 C1S USP9Y CRACR2A LFNG ADAMTS4 EPAS1 SOCS2 BAX CCL7 BRINP3 GAPDH ITGB6 PTH1R PDGFRA BMP5 DUSP1 CYP19A1 SLAMF7 IFNGR1 CD40LG ARHGAP17 ANKRD30A CPQ ODAPH ADAMTS15 CETP DSC1 FUT4 IL1R1 BMI1 SMURF2 PXN SUV39H1 SAA4 CYBA ITGA4 CTSC KPNA6 MAEA TREM1 F2R CANT1 VCAM1 RAC2 STATH CXCL14 IL2RB HS3ST4 VEGFB TIMP1 CXCL13 ZNF385D KIR2DL2 SMG1 APOD TGFB3 IL33 NANOG ACVR2B PKP2 MMRN1 EPRS1 AP3B2 MAP2K1 KAT2A CCR2 THSD4 DKC1 SPAM1 HSPB1 FGF10 DCN SLIT3 HPX CALB1 SPRY1 IL36G IL19 GSR SLC35C1 CDH1 PRB2 GFI1 RASSF5 WNT1 IL16 NR1I2 PRTN3 CYP4F3 PRSS57 NKAIN3 MMP10 CAT ASPN F9 CXCL2 TRIM31 PDGFC CD180 CSF2 GIN1 ST20-MTHFS TNFRSF10C DCST1 GUSB TGFB2 RHOA KNG1 ADGRB1 HSPE1 CDC42EP2 ELN TNFSF12 TNXB ACTN1 TGM3 FGF1 ANO5 F2RL1 NAMPT NCOA1 IL17A CMA1 SOX10 HLA-DOA ABCG2 DEFA1 PDGFRB FCGR2C BCL2 IL23R FOXP3 TRB ENAM CYP27A1 LGALS9 FCER1A DGKQ MTOR GLA CD151 SOD1 RECK ODAM FGF3 TLN1 TNFRSF1A FZD9 ITGAL G6PD BSG BMP8A RAPGEF3 KDR SACK1H SMAD5 IGFBP5 COL1A2 SEL1L ENTPD1 TNFRSF1B MMP2 PREP TWIST2 RELA TEK HGFAC CYP2E1 F7 CALCR FGB LYST PYCR1 MT-CO1 MMP3 PTHLH CST2 SLC6A4 LBP LIN28A TNFSF13 RLN2 BECN1 KIR2DS5 SS18 EZH2 IL1B TGIF1 SOX11 CXCR3 HSPA5 GGT1 TP53BP2 CCL17 PHEX CSMD3 ETAA1 NOTCH3 TBX21 PTPRT HSPG2 ECE1 CD14 PLG SMURF1 KLF2 USB1 SCX UNC50 CD300C MMP1 SERPINF1 DAOA FBXO38 DSPP CCL22 EPHA4 ESRRA NCOA3 SFRP2 GRN BIRC3 ACP1 MMP26 GPN1 FAM20C SIK2 SUMF1 INHBA FERMT1 FDCSP PDCD1 LAMP2 GNRH1 FAP DLG2 BMP6 PPBP BHLHE40 ACAP3 STAT6 CD274 KLK3 ASRGL1 CTSL MADCAM1 NLRP2 MUC4 HIF3A ITGAX ADCY10 NKRF BCOR PTGS1 LCN2 COL4A2 NOP10 ADRB3 PDGFB SERPINE1 KDM6B OSM VPREB1 SERPINB1 SIGLEC7 TF AMBN GLDC UNC5B HDAC6 FOS SLC11A1 FERMT2 SRY IL12RB2 ICAM1 TNFSF13B ITGA10 SNRPN BLK VDR SIGLEC5 ZNF579 HCN2 RGS2 MAP4K5 ITGA2 IRGM D2HGDH ITGA6 NCF1 SEMA3D IL3 FHOD3 DLX5 SEMA6A BIRC5 TINF2 ALOX15 RAB28 FBN2 KRT13 IL24 IGF2 CBX4 FOXA1 DEFA3 SCN4A ENG OCRL NLRP10 DGKD APBB1IP ALOX5 FCGR2B HEY2 NCR2 SLC24A4 HMX3 PIK3C3 DEFB4A NOD1 OMD RAB6A KLK4 HEYL DLL1 ODC1 LPO IL2RA HLA-C TLR2 IL17F SOCS1 TGFB1 CD177 HLA-DQB1 ADGRE1 VCAN IL12B PTGS2 JAG1 ALPL ITGB2 ICAM2 ZFP42 LY96 VAV1 EGFR DSE SSH1 PLTP LNPK NLRP1 TUBB DAB2IP LTA NME8 FLNA IL17B CFH C5 HERC2 PPARG ACVR1 HSPD1 CDKN2B ANGPT1 SOST DEFB103B WAPL FRG1 SMAD1 SHH CEBPB FBRSL1 HLA-G L1TD1 CCL13 MKLN1 SLC37A4 SIX1 ESR2 SELL ORM1 KPNA2 HIF1A FCGR1A CD3G MCRS1 TBXT SKAP2 HAS2 IL17D MAF CLC ZNF860 HSPA4 NES SLC17A5 THNSL2 BGLAP DEFA4 FPR1 EGLN1 CCL20 TNMD CD200R1 ST8SIA1 IL1RAPL2 CDKN3 IL7R SLC23A1 TPGS2 LTF THBD HLA-DRB1 TRPV4 IQSEC1 GRID1 MAPK9 MRLN HTN3 NDN LMNA KCNQ5 RHD TNFSF11 CTSK CD40 S100A12 MMP13 IGF1R NKAIN2 HLA-DRB5 MICB MMP12 FGF2 PADI4 IFNG TGFBR2 CASR CNR2 FGFR3 PAGR1 GSTT1 HEXA KRT23 PIK3R1 HLA-DRB4 CASP1 COL7A1 UTY DOCK8 ITGA11 CHRNA7 ADIPOR2 EDN1 CCL5 ROR2 FOXM1 FIZ1 HAS1 TIMP2 CSN1S1 G6PC1 PADI2 TGFA TBC1D1 ETV1 NRSN1 IRAK3 GDF15 TFPI2 SP7 ATP6V0A2 PROM1 FBLIM1 TRPV1 HBA1 CDKN2A OMP PLXNB1 TNFSF10 MDH2 ADIPOQ ELANE HTRA1 FMOD MFSD1 TNFRSF11B IL12A TLR10 NFATC1 LBR CTLA4 HLA-A HYAL4
Column: mmc1.xlsx-Sheet1-CTSC

Paper: PMC11367040
